Paper: PMC9391581
Source: Rummagene, which extracts columns of genes from supplementary tables. Genes are given as human symbols even where the study used another organism, and not in the table's order.

Column: mmc4.xlsx-all-gene_name
Caption: repeated three times. Data are represented as mean ± SD (see also Figure S5, **Tables S4**)  Table S4. RNA-seq in HMCs: Activated and repressed DEGs in three different comparisons as labeled on the tab of each page, related to Figure 7
Genes (300): ABCC8, ABLIM2, ACKR3, ADGRA1, ADGRB1, ADRA2C, AIF1L, AIRE, AJAP1, AMZ1, ANKRD24, ANO1, ANO9, AP1M2, ARC, ARHGAP8, ARTN, ASCL2, ATG9B, ATP1A3, ATP2A3, ATP2C2, ATP8B3, B3GNT3, BEST2, BHMT, BICDL1, BMP6, BSPRY, C10orf105, C11orf21, C1orf116, C6orf15, CACNA1I, CALML5, CAMK2B, CAMSAP3, CARNS1, CBFA2T3, CD164L2, CD24, CD52, CD79A, CDH1, CDHR2, CDSN, CEACAM1, CEACAM5, CELF5, CFD, CGN, CHRD, CHRNA3, CHRNA4, CKB, CKM, CKMT1B, CLDN4, CLIC5, CNFN, CNTFR, COL11A2, COL17A1, COL23A1, COMP, COX6B2, CPAMD8, CPLX1, CRB3, CRTAM, CRYBA2, CXCL14, DCHS1, DEGS2, DLX3, DMKN, DNMT3L, DSP, DTX1, DYSF, EEF1A2, EFR3B, ELF3, ELFN1, ELN, ENHO, ENTREP2, EPPK1, ERBB3, ESAM, ESPN, ESRP1, ESRRB, FA2H, FAM25A, FBP1, FEV, FFAR4, FGF19, FGF3, FGR, FIBCD1, FLT1, FLT4, FOXC2, FOXI2, FRMD1, FUT3, FXYD6, GCNT3, GJB2, GJB3, GJB4, GPR17, GPR37L1, GRID1, GRM2, GRTP1, GZMM, HBA1, HBA2, HMCN2, HPCAL4, HSPA12B, HYAL1, IGF2, IGSF21, IGSF3, IGSF9, IL11, IRX4, ITGAX, ITGB4, ITGB7, JPH2, JPH4, KCNC1, KCND3, KCNH2, KCNJ12, KCNK9, KLC3, KLF4, KLK10, KLK11, KLK13, KLK14, KLRG2, KRT13, KRT16, KRT6A, L1CAM, LAD1, LAMC2, LCN12, LCN2, LDLRAD4, LIM2, LIMS2, LINGO1, LRRC15, LTF, LY6D, LY6G6C, LYPD2, MAB21L4, MAFA, MAL, MAL2, MARVELD3, MATK, MCF2L, MEF2B, MLXIPL, MUC12, MUC2, MUC3A, MYBPC2, MYO5B, MYO7B, MYOD1, NCAN, NCF2, NECAB2, NECTIN4, NEURL1, NFATC2, NGEF, NKX6-2, NOD2, NOS3, NOTUM, NOVA2, NPTX1, NRXN2, NSG1, NTRK3, NTSR1, NUP210, OLFM1, ONECUT3, OTOF, OVOL1, P2RY2, PAX2, PCDH1, PDE9A, PHACTR3, PI16, PI3, PKP1, PLA2G10, PLAAT2, PLK5, PODXL, POU5F1, PPFIBP2, PPL, PPP1R3G, PRELP, PRRT4, PSAPL1, PSTPIP1, PTHLH, RAP1GAP, RAP1GAP2, RAX2, RBFOX3, REEP1, RETREG1, RGCC, RIMS4, RSPO4, S100P, SACK1A, SBK3, SBSN, SCARA5, SCEL, SCNN1B, SCUBE1, SGCA, SGCG, SHISAL1, SLAMF9, SLC17A7, SLC38A8, SLC46A2, SLC5A5, SLC6A6, SLC9A3, SLCO2B1, SLCO4A1, SLIT1, SLPI, SLURP1, SMIM24, SORL1, SOX8, SPINK1, SPNS2, TAT, TBC1D3K, TDRD9, TECTA, TFAP2C, TFCP2L1, TGM1, TGM5, TH, TJP3, TLX2, TM4SF19, TMC6, TMC8, TMPRSS9, TNFRSF8, TNNI3, TNNT1, TNNT3, TNXB, TPO, TPPP, TRH, TRIM29, TRPV1, TSPAN1, TTC9, UNC5A, UPK1B, UPK3B, USH1C, WIPF3, WNT16, WNT6, WNT7B, WNT9A, ZBED2, ZBTB7C, ZDHHC11B

Column: mmc4.xlsx-BOTH-activated-gene_name
Genes (67): ABCC8, ADGRB1, AIRE, ANO1, ARC, B3GNT3, C6orf15, CACNA1I, CAMSAP3, CDH1, CHRNA3, CKMT1B, CNTFR, COL17A1, COX6B2, CRB3, CRYBA2, DNMT3L, EEF1A2, ELFN1, ESRP1, FA2H, FGR, FIBCD1, GJB2, GPR37L1, HBA1, HBA2, HMCN2, IGF2, IL11, KCNJ12, KLF4, KLK10, KRT16, LYPD2, MAB21L4, MAL2, MARVELD3, MYO7B, NFATC2, NGEF, NOS3, NPTX1, NTSR1, OTOF, PLAAT2, PODXL, PSTPIP1, RAP1GAP2, SBSN, SCNN1B, SHISAL1, SLC9A3, SMIM24, SOX8, SPNS2, TH, TM4SF19, TMC8, TNNI3, TNNT1, TNXB, TPPP, TRH, USH1C, ZDHHC11B

Column: mmc4.xlsx-WT_KLF4_vs_GFP-activated-gene_name
Genes (105): ACKR3, AIF1L, AMZ1, BEST2, BICDL1, BMP6, C10orf105, C1orf116, CARNS1, CD24, CD52, CD79A, CDSN, CEACAM5, CGN, CKB, CKM, CLIC5, CNFN, COMP, CPAMD8, CPLX1, DLX3, DMKN, DSP, DYSF, ELF3, ENHO, EPPK1, ESAM, ESPN, FAM25A, FBP1, FLT1, GCNT3, GJB3, GJB4, GPR17, HPCAL4, HSPA12B, HYAL1, IGSF3, IGSF9, ITGB4, ITGB7, KLK11, KLK13, KLK14, KLRG2, KRT13, KRT6A, LAD1, LCN2, LIMS2, LINGO1, LRRC15, LTF, LY6D, LY6G6C, MAL, MUC12, MUC3A, MYO5B, NCF2, NECTIN4, NSG1, OVOL1, P2RY2, PCDH1, PI16, PI3, PKP1, PPL, PPP1R3G, PRELP, PRRT4, PTHLH, REEP1, RETREG1, RGCC, S100P, SACK1A, SCARA5, SCEL, SGCG, SLAMF9, SLC17A7, SLCO4A1, SLPI, SLURP1, SPINK1, TGM1, TGM5, TLX2, TRIM29, TRPV1, TSPAN1, TTC9, UPK1B, UPK3B, WIPF3, WNT16, WNT9A, ZBED2, ZBTB7C

Column: mmc4.xlsx-KLF4_K409Q_vs_GFP-activated-gene_name
Genes (127): ABLIM2, ADGRA1, ADRA2C, AJAP1, ANKRD24, ANO9, AP1M2, ARHGAP8, ARTN, ASCL2, ATG9B, ATP1A3, ATP2A3, ATP2C2, ATP8B3, BHMT, BSPRY, C11orf21, CALML5, CAMK2B, CBFA2T3, CD164L2, CDHR2, CEACAM1, CELF5, CFD, CHRD, CHRNA4, CLDN4, COL11A2, COL23A1, CRTAM, CXCL14, DCHS1, DEGS2, DTX1, EFR3B, ELN, ENTREP2, ERBB3, ESRRB, FEV, FFAR4, FGF19, FGF3, FLT4, FOXC2, FOXI2, FRMD1, FUT3, FXYD6, GRID1, GRM2, GRTP1, GZMM, IGSF21, IRX4, ITGAX, JPH2, JPH4, KCNC1, KCND3, KCNH2, KCNK9, KLC3, L1CAM, LAMC2, LCN12, LDLRAD4, LIM2, MAFA, MATK, MCF2L, MEF2B, MLXIPL, MUC2, MYBPC2, MYOD1, NCAN, NECAB2, NEURL1, NKX6-2, NOD2, NOTUM, NOVA2, NRXN2, NTRK3, NUP210, OLFM1, ONECUT3, PAX2, PDE9A, PHACTR3, PLA2G10, PLK5, POU5F1, PPFIBP2, PSAPL1, RAP1GAP, RAX2, RBFOX3, RIMS4, RSPO4, SBK3, SCUBE1, SGCA, SLC38A8, SLC46A2, SLC5A5, SLC6A6, SLCO2B1, SLIT1, SORL1, TAT, TDRD9, TECTA, TFAP2C, TFCP2L1, TJP3, TMC6, TMPRSS9, TNFRSF8, TNNT3, TPO, UNC5A, WNT6, WNT7B

Column: mmc5.xlsx-KLF4_K409Q_vs_WT_KLF4-gene_name
Caption: and repeated three times. Data are represented as mean ± SD (see also Figure **S5**)  Table S5. RNA-seq in HMCs: DEGs in three different comparisons as labeled on the tab of each page, related to Figure 7
Genes (189): ABLIM2, ACKR3, ADGRB1, ADRA2C, AIRE, ANO9, AP1M2, ARC, ARTN, ASCL2, ATG9B, ATP1A3, ATP2A3, ATP2C2, ATP8B3, BEST2, BHMT, BMP6, C10orf105, C11orf21, C1orf116, CACNA1I, CALML5, CAMK2B, CAMSAP3, CARNS1, CD164L2, CD24, CD79A, CDHR2, CEACAM5, CELF5, CFD, CKB, CKM, CNFN, CNTFR, COL11A2, COL23A1, CPAMD8, CPLX1, DCHS1, DEGS2, DLX3, DMKN, DSP, DTX1, ELFN1, ELN, ENHO, ENTREP2, EPPK1, ESRRB, EYA2, FA2H, FBP1, FEV, FGF3, FLT1, FLT4, FOXI2, FRMD1, FXYD6, GCNT3, GJB3, GJB4, GPX2, GRID1, GRIK3, GRM2, GRTP1, GZMM, HBA1, HBA2, HMCN2, HPCAL4, HSPA12B, IGSF3, IGSF9, IRX4, ITGB4, ITGB7, JPH2, JPH4, KCNC1, KCND3, KLK10, KLK11, KLK13, KLK14, KRT13, KRT6A, L1CAM, LCN12, LCN2, LIM2, MAFA, MAL, MAL2, MARVELD3, MATK, MUC12, MUC2, MUC3A, MYBPC2, MYO5B, MYOD1, NCAN, NCF2, NECAB2, NECTIN4, NEURL1, NOD2, NOTUM, NOVA2, NRXN2, NSG1, NTRK3, NUP210, OLFM1, ONECUT3, PAK6, PAX2, PCDH1, PDE9A, PHACTR3, PI16, PI3, PKP1, PLA2G10, PLK5, PPFIBP2, PPL, PPP1R3G, PSAPL1, PTHLH, RAP1GAP, RAX2, RBFOX3, REEP1, RETREG1, RHOF, RIMS4, RSPO4, S100P, SACK1A, SBK3, SCARA5, SCEL, SCNN1B, SCUBE1, SGCA, SGCG, SHH, SLAMF9, SLC38A8, SLC46A2, SLC6A6, SLCO2B1, SLCO4A1, SLIT1, SLPI, SLURP1, SMIM24, SOX8, SPINK1, TAT, TBC1D3K, TDRD9, TECTA, TFAP2C, TFCP2L1, TGM1, TGM5, TMPRSS9, TNFRSF8, TNNT3, TNXB, TPO, TRIM29, TSPAN1, UNC5A, UPK1B, UPK3B, WNT16, WNT7B, WNT9A, ZBED2, ZBTB7C

Column: mmc5.xlsx-KLF4_K409Q_vs_GFP-gene_name
Genes (189): ABCC8, ABLIM2, ADGRA1, ADGRB1, ADRA2C, AIRE, AJAP1, ANKRD24, ANO1, ANO9, AP1M2, ARC, ARHGAP8, ARTN, ASCL2, ATG9B, ATP1A3, ATP2A3, ATP2C2, ATP8B3, B3GNT3, BHMT, BSPRY, C11orf21, C6orf15, CACNA1I, CALML5, CAMK2B, CAMSAP3, CBFA2T3, CD164L2, CDH1, CDHR2, CEACAM1, CELF5, CFD, CHRD, CHRNA3, CHRNA4, CKMT1B, CLDN4, CNTFR, COL11A2, COL17A1, COL23A1, COX6B2, CRB3, CRTAM, CRYBA2, CXCL14, DCHS1, DEGS2, DNMT3L, DTX1, EEF1A2, EFR3B, ELFN1, ELN, ENTREP2, ERBB3, ESRP1, ESRRB, FA2H, FEV, FFAR4, FGF19, FGF3, FGR, FIBCD1, FLT4, FOXC2, FOXI2, FRMD1, FUT3, FXYD6, GPR37L1, GRID1, GRM2, GRTP1, GZMM, HBA1, HBA2, HMCN2, IGSF21, IL11, IRX4, ITGAX, JPH2, JPH4, KCNC1, KCND3, KCNH2, KCNJ12, KCNK9, KLC3, KLF4, KLK10, KRT16, L1CAM, LAMC2, LCN12, LDLRAD4, LIM2, LYPD2, MAB21L4, MAFA, MAL2, MARVELD3, MATK, MCF2L, MEF2B, MLXIPL, MUC2, MYBPC2, MYO7B, MYOD1, NCAN, NECAB2, NEURL1, NFATC2, NGEF, NKX6-2, NOD2, NOS3, NOTUM, NOVA2, NPTX1, NRXN2, NTRK3, NTSR1, NUP210, OLFM1, ONECUT3, OTOF, PAX2, PDE9A, PHACTR3, PLA2G10, PLAAT2, PLK5, POU5F1, PPFIBP2, PSAPL1, PSTPIP1, RAP1GAP, RAP1GAP2, RAX2, RBFOX3, RIMS4, RSPO4, SBK3, SBSN, SCNN1B, SCUBE1, SGCA, SHISAL1, SLC38A8, SLC46A2, SLC5A5, SLC6A6, SLC9A3, SLCO2B1, SLIT1, SMIM24, SORL1, SOX8, SPNS2, TAT, TDRD9, TECTA, TFAP2C, TFCP2L1, TH, TJP3, TM4SF19, TMC6, TMC8, TMPRSS9, TNFRSF8, TNNI3, TNNT3, TPO, TPPP, TRH, UNC5A, USH1C, WNT6, WNT7B, ZDHHC11B

Column: mmc5.xlsx-WT_KLF4_vs_GFP-gene_name
Genes (172): ABCC8, ACKR3, ADGRB1, AIF1L, AIRE, AMZ1, ANO1, ARC, B3GNT3, BEST2, BICDL1, BMP6, C10orf105, C1orf116, C6orf15, CACNA1I, CAMSAP3, CARNS1, CD24, CD52, CD79A, CDH1, CDSN, CEACAM5, CGN, CHRNA3, CKB, CKM, CKMT1B, CLIC5, CNFN, CNTFR, COL17A1, COMP, COX6B2, CPAMD8, CPLX1, CRB3, CRYBA2, DLX3, DMKN, DNMT3L, DSP, DYSF, EEF1A2, ELF3, ELFN1, ENHO, EPPK1, ESAM, ESPN, ESRP1, FA2H, FAM25A, FBP1, FGR, FIBCD1, FLT1, GCNT3, GJB2, GJB3, GJB4, GPR17, GPR37L1, HBA1, HBA2, HMCN2, HPCAL4, HSPA12B, HYAL1, IGF2, IGSF3, IGSF9, ITGB4, ITGB7, KCNJ12, KLF4, KLK10, KLK11, KLK13, KLK14, KLRG2, KRT13, KRT16, KRT6A, LAD1, LCN2, LIMS2, LINGO1, LRRC15, LTF, LY6D, LY6G6C, LYPD2, MAB21L4, MAL, MAL2, MARVELD3, MUC12, MUC3A, MYO5B, MYO7B, NCF2, NECTIN4, NFATC2, NGEF, NOS3, NPTX1, NSG1, NTSR1, OTOF, OVOL1, P2RY2, PCDH1, PI16, PI3, PKP1, PLAAT2, PODXL, PPL, PPP1R3G, PRELP, PRRT4, PSTPIP1, PTHLH, RAP1GAP2, REEP1, RETREG1, RGCC, S100P, SACK1A, SBSN, SCARA5, SCEL, SCNN1B, SGCG, SHISAL1, SLAMF9, SLC17A7, SLC9A3, SLCO4A1, SLPI, SLURP1, SMIM24, SOX8, SPINK1, SPNS2, TBC1D3K, TGM1, TGM5, TH, TLX2, TM4SF19, TMC8, TNNI3, TNNT1, TNXB, TPPP, TRH, TRIM29, TRPV1, TSPAN1, TTC9, UPK1B, UPK3B, USH1C, WIPF3, WNT16, WNT9A, ZBED2, ZBTB7C, ZDHHC11B

Column: mmc3.xlsx-Sheet_1-nearest_tss
Caption: pyrimidine (C or T); K: Keto (G or T). See also Tables S2 and **S3**  Table S3. ChIP-seq in HEK293 cells: Top 10% of variable signal annotations context, related to Figure 4
Genes (86): ACOX3, ACSS2, ADAMTS14, ADGRD1, AJAP1, ALKAL2, ANO9, APOBEC3A, ARHGAP40, ASAP2, ATCAY, BDH1, BRSK2, C17orf67, CEP295NL, CERS1, CMIP, COL5A1, CTBP2, CTNND2, DAO, DGCR6, DRD1, DSCAM, EVI5L, FBXL12, FGF3, FGF9, FLYWCH1, FRG1, GDF2, GRAMD4, GRTP1, H3-4, HSH2D, IL17REL, INSR, JPH3, KCNK9, KCTD15, LENG9, LIPI, LOC102724197, LPCAT1, LY6H, LY86, MEGF6, MEX3D, MGAT5B, MGMT, MYT1L, NDUFA10, NFATC2, PADI2, PIK3R5, PLEKHG4B, POTEH, PPFIA3, PRDM16, PRKCG, PRSS23, PRSS38, PSMG1, PTPRU, RASA3, RHPN1, RPTOR, RXRA, SEPTIN9, SGCA, SLC39A11, SOX9, SZT2, TBC1D22A, TMEM132B, TNK2, TRIML1, TSNARE1, TSPEAR, TUBA3E, USP29, WNT4, ZEB1, ZNF33B, ZNF469, ZNF512

Column: mmc3.xlsx-Sheet_1-overlaps_gene
Caption: pyrimidine (C or T); K: Keto (G or T). See also Tables S2 and **S3**  Table S3. ChIP-seq in HEK293 cells: Top 10% of variable signal annotations context, related to Figure 4
Genes (41): ACOX3, ACSS2, ADAMTS14, ADGRD1, ANO9, ARHGAP40, ASAP2, ATCAY, BRSK2, C17orf67, CMIP, COL5A1, CTBP2, CTNND2, DAO, EVI5L, FBXL12, GRAMD4, GRTP1, HSH2D, IL17REL, INSR, KCNK9, MEGF6, MGAT5B, PIK3R5, PLEKHG4B, PPFIA3, PRDM16, PRKCG, PRSS38, PTPRU, RASA3, RPTOR, SEPTIN9, SGCA, SZT2, TBC1D22A, TSPEAR, ZEB1, ZNF512

Column: mmc3.xlsx-Sheet_1-nearest_downstream_tss
Caption: pyrimidine (C or T); K: Keto (G or T). See also Tables S2 and **S3**  Table S3. ChIP-seq in HEK293 cells: Top 10% of variable signal annotations context, related to Figure 4
Genes (86): ACSS2, ADAMTSL5, ADGRB1, ADGRD1, AJAP1, ALG12, ALKAL2, APOBEC3A, ARHGAP40, ASAP2, BDH1, BMS1, BRSK2, C13orf46, CACNG7, CERK, CMIP, COL5A1, CTBP2, CTNND2, DDX49, DGCR6, DGKE, DHX37, EVI5L, F13A1, FAM32A, FBXL12, FGF3, FLYWCH1, FRG1, GET1, GLRX3, GPIHBP1, GPN1, GRAMD4, H3-4, HDAC4, IL17RA, INSR, JMJD4, JPH3, KCNG1, KCNK9, KRTAP12-1, LCA5L, LENG9, LPCAT1, LRRC14B, LSM14A, MECR, MED8, MICU2, MYT1L, NMRK2, PADI2, PCID2, PIK3R5, PPFIA3, PRDM16, PRF1, PRSS23, PTDSS2, RBM11, RBP3, RPTOR, RXRA, SEC14L1, SEPTIN9, SFXN1, SGCA, SLC7A4, SSH1, SSTR2, STX2, TIMP2, TNK2, TOP1MT, TPRG1L, TRIML2, TRMT44, TUBA3E, USP29, WNT4, ZNF438, ZNF469

Column: mmc3.xlsx-Sheet_1-nearest_upstream_tss
Caption: pyrimidine (C or T); K: Keto (G or T). See also Tables S2 and **S3**  Table S3. ChIP-seq in HEK293 cells: Top 10% of variable signal annotations context, related to Figure 4
Genes (86): ACOX3, ACP1, ACTRT2, ADGRD1, ADIG, ARHGAP12, ATCAY, BANP, CBX7, CCND1, CDC42, CDC42EP5, CIB3, COL1A1, CROCC, CTNND2, DAO, DFFB, DRD1, DSCAM, EIPR1, EPB41, FCN1, FGF9, FLYWCH2, FRG2, FZD4, GAN, GDF2, GRAMD4, GSS, H2AC25, ITGB1BP1, KCTD15, KLHDC4, KRTAP10-12, LAMP1, LGALS3BP, LIPI, LOC102724197, LY6H, LY86, MEX3D, MGAT5B, MGMT, MOB2, MRPL36, MRPS5, MZT2B, NDUFA10, NFATC2, OLFM2, PIK3R5, PKP3, PLEKHG4B, POTEH, PPFIA3, PRKCG, PRODH, PRR36, PSMG1, RHPN1, RPTOR, RUBCN, SEPTIN9, SLC39A11, SNAP47, SOX9, SPATA31H1, SZT2, TBATA, TFRC, TMEM132B, TMEM255B, TRAPPC9, TRIM25, TRIML1, TSNARE1, TTLL8, UPF1, WDR5, WRAP73, ZIM3, ZNF33B, ZNF557, ZRANB1
